Paper: PMC5042205
Source: Rummagene, which extracts columns of genes from supplementary tables. Genes are given as human symbols even where the study used another organism, and not in the table's order.

Column: v1.xml-Table_1-Gene_ID
Genes (25): KIF20A, HMMR, CDKN2A, CDCA5, CEP55, TOP2A, CKS2, CDC20, BUB1, AURKA, PTTG1, NUSAP1, ANLN, TPX2, UHRF1, CENPF, TYMS, TTK, IQGAP3, UBE2C, DLGAP5, CCNB2, PRC1, ASPM, CDKN3
